Source: Rummagene, which extracts columns of genes from supplementary tables. Genes are given as human symbols even where the study used another organism, and not in the table's order.

Genes (62): AKAP12, ALAS1, ARL5B, BCL2L11, BHLHE40, BIRC3, BTG2, BTG3, CCN1, CCNL1, CEBPB, CEBPD, CEMIP2, CHAC1, CSRNP1, CXCL3, CXCL8, DNAJB4, ELL2, GADD45B, GDF15, GPCPD1, HBG1, IFRD1, JUN, JUNB, JUND, KLF6, LDLRAD4, LRRC37A2, MAFF, MAFK, MT1M, MYC, NFIL3, NFKBIA, NNMT, NOCT, NRBF2, PIM3, PNRC1, PTP4A1, RETREG1, RTP4, S100A9, SDC4, SDS, SGK1, SIK1, SLC25A33, SLC2A14, SLC38A2, SMIM10L2A, TCIM, THBD, TIMM23B, TSC22D2, USP36, WSB1, ZBED5, ZFP36, ZNF331
Column: CEH-7-44626.nxml--Gene_ID
Caption: out of 56 genes for DSS are significantly useful for liver cancer (shown in **Table 2**)  Output of Kaplan-Meier plot for overall survival (OS), recurrence-free survival (RFS), progression-free survival (PFS), and disease-specific survival (DSS) rates. The genes with significant p-values and no data are highlighted in bold and gray, respectivelyZBED5LDLRAD4LRRC37A2ADORA2A-AS1RTP4DLEU1FLJ37453SMIM10L2ABTG2MYCSIK1JUNMIR6732CXCL8NOCTKLF6CCN1NFIL3GDF15SGK1ARL5BSLC38A2BIRC3GADD45BSDSTSC22D2ZNF331VNN3MAFFCSRNP1JUNBZFP36S100A9THBDBHLHE40SDC4TCIMIFRD1PTP4A1CEBPDSLC2A14WSB1CCNL1ELL2PIM3RETREG1GPCPD1ALAS1NNMTJUNDNRBF2MAFKTIMM23BLOC100996792MT1MSLC25A33CEMIP2USP36CEBPBPNRC1MIR636CXCL3CHAC1NFKBIAAKAP12DNAJB4HBG1MIR21BCL2L11BTG3PRR26

Paper: PMC8284170
